Paper: PMC9153155 (part 1 of 2)
Gene lists read by software from the paper's tables and supplementary files (Rummagene). Names were converted to human gene symbols, whatever the organism studied; row order is not kept.

Column: 12915_2022_1321_MOESM15_ESM.xlsx-Table_S8-Group-Unnamed_4
Caption: networks between the epithelial and immune cell subtypes. We identified 1193 significant interactions among 7**15**  Additional file 15: Table S8. Cell-cell communication analysis shows count network, interaction pairs and p value information
Genes (294): EPHA2 NGF TNFRSF17 SEMA5A WNT3A ICAM3 VGF CD70 COL18A1 CSF3 PLAUR FGF1 SEMA4A F2 FGF6 TGFB2 RYK AGRP IFNG EDA PDGFRB ERBB4 EFNA2 NAMPT CCL21 VCAM1 FGF2 COL5A3 OMD CD28 TNFSF11 CCL11 RSPO2 EGFR COL8A1 COL5A1 EPO ACKR2 LGR4 CCR10 AVP CADM3 EPHB2 FGF18 JAM2 MLNR ADGRG5 CMKLR2 CSF1R WNT5A EREG COL6A6 CCR1 CD48 WNT1 CRTAM EPHB3 PDGFB FGFR3 FGF5 THY1 GLRA2 COL3A1 ACKR1 DPP4 CCN6 JAG1 NRG1 GALR3 RLN3 F10 CCR2 GCG ADIPOQ VEGFD JAM3 MMP2 EFNB2 GRIN2A FGFR4 NRTN SPP1 DSC1 VEGFA HCRT PDGFA GALR2 NTF4 WNT7B EPHB4 TNFSF14 TNFSF9 CD44 FFAR2 CCL19 TRH CDH1 IFNE COL28A1 CSF1 CD40 CCK ADCYAP1 ROS1 C5 BMP2 COL4A5 AGT TYRO3 KIT FGF19 TIMP1 NPPA EPHA3 FLT4 TNFSF4 CMKLR1 COL1A2 DLK1 COL13A1 EGF LTA XCL1 ERBB3 NPR2 COL17A1 BMP7 VWF FGF10 PDGFRA AXL TNFRSF1A TG COL4A4 TBXA2R NECTIN1 FN1 WNT2 MST1 IGF1 BMP10 COL6A3 PLXNC1 NRP1 EPHA1 EPHA4 ADGRL1 THBS1 CXCL11 FCER2 CCL22 PTPRC COL14A1 NOTCH2 COL26A1 NPR3 ACE2 PROS1 CD27 GRIN2D NOTCH4 CCL3 SEMA3E GRIN2B DSG1 L1CAM COL11A1 OXT PTN ADORA2A TGFB3 PTHLH EDN2 CCR4 CXCL10 NTSR1 COL12A1 EFNA4 PTGIR LAMP1 SELP CD96 TNFRSF13C GDF9 PTGER3 ESAM ACKR3 SCGB3A1 ALOX5 COL6A5 CD6 KLRG2 IL6 EFNA5 LGR5 NCAM1 CXCL12 GHRH DLL4 CD2 CSPG4 MET CSF2 TNF COL8A2 TNFRSF1B BDNF RXFP2 F11R IL4 XCR1 EPHB1 CCL2 NPR1 ADORA1 ADORA2B WNT2B MERTK TNC PROKR1 GRN GPR37 TEK GHSR FGFR2 GAST GPR19 PROKR2 CXCR3 HGF GPR37L1 LAMA3 IL13 NGFR NTF3 CALCR COL5A2 GDF11 COL11A2 COPA GIP CCR7 CD40LG COL15A1 SEMA7A TTR ASGR2 CCRL2 GUCY2C PECAM1 CNR2 TFRC C3 FBN1 LAMC1 PDCD1 CCL16 ICAM1 EPHB6 GLP2R COL16A1 PTH EPOR CXCL8 FZD9 SELL CD80 EFNA1 FGFR1 FZD6 NRP2 MSTN ANGPT2 CTLA4 KISS1 CORT PLXNB1 FZD7 TNFSF13 KDR COL4A2 PLA2G2A CADM1 LRP6 COL10A1 COL1A1 COL27A1 GHRHR IL16 WNT3 DLL1 RXFP4 NTRK1 SSTR1

Column: 12915_2022_1321_MOESM15_ESM.xlsx-Table_S8-Group-Unnamed_5
Genes (279): CCL27 EPHA1 GHRL SCGB3A1 TNF FLT1 KISS1R NPR2 MST1R CCR8 SEMA4C AIMP1 GRIN2B PSAP IDE ADGRV1 VIPR2 IGF1R CCL17 PTH1R FGFR3 MSTN TGFBR3 JAM3 BMP6 CCR10 ALCAM PDGFRA SSTR1 CXCL9 ICOS HGF PTGER4 CADM3 IL6 FZD3 DPP4 CSF3R CD34 MARCO TNFRSF1B EPHB1 CKLF KITLG CCL28 BMP7 XCL1 FGFR4 LTBR CXCR3 SORT1 NTRK2 EPOR NGFR SEMA3A CSF1R SORL1 GAS6 GUCA2B NOTCH4 IL13RA2 NECTIN4 GDF7 NPR3 BMP4 WNT11 CD58 TYRO3 FGFR1 CD177 NRG1 NPPC PTH2R SMO MC5R ANTXR1 GAL GDF11 PTPRK CD274 DSG2 FZD10 SCTR GALP EFNB2 CD244 ANGPT4 BDNF AVPR1A RARRES2 EPHA2 EPHB3 GPRC5B EFNA4 SEMA6D IL34 RYK VSIR NTF3 INHBB CD40LG AREG RSPO3 IL4 FZD8 PDGFD TNFRSF4 FZD1 BMP2 FASLG INHBA CD86 BMP5 XPR1 CCL19 EDAR CD44 CD70 WNT3A AGTR1 NTF4 IL2 TNFRSF9 FAM3C EGF AXL SST EFNB1 AGER DAG1 NOTCH2 CADM4 LIF CSF3 PDCD1LG2 NECTIN1 CCL3 OSTN ENHO ADCYAP1R1 ADIPOQ GRIN2C TNFRSF1A ROR2 C5AR2 FZD5 OXTR LGR4 KDR NOTCH3 ENTPD1 MRC1 NTRK3 BMP10 ALOX5AP FZD4 CCR1 NAMPT L1CAM SEMA7A ALB DLL4 TNFSF9 ITGAL F11R FGFRL1 GDF10 ADM CCL14 CXCR4 CCKAR IL13 TRHR CCR7 VEGFC PTPRS AVPR2 GHSR SEMA3C NPR1 IL5 CD80 P2RY6 ACKR1 ACKR4 PROK2 FGFR2 VEGFA ADGRG5 NCAM1 WNT3 TNFRSF11A SEMA3F GRN HRH1 IL24 TEK EDNRA PLXNB3 GPR152 COPA IL1A FZD2 GPI PDGFC CXCL12 IL16 CCR5 VIPR1 BMP3 AVPR1B NRG4 IL33 CELSR2 EFNA5 HRH4 DDR1 ANGPT1 DSC1 GCG SEMA4D EPHA5 FGF8 RSPO2 CD22 CCL26 EPHB2 TGFA EPHA7 CCR2 LEAP2 ASGR1 PTPRZ1 PDGFRB PLXND1 WNT2 EPHA4 TNFRSF17 RXFP1 FGF23 NETO2 RLN3 EPHB4 CADM1 GDNF OSM ERBB4 EGFR WNT5A C5AR1 CCL11 EFNB3 GHRHR CCR4 NTS CD38 WNT1 IL18 ESAM SLC7A1 CELSR3 LSR TNFSF13B FGF5 NECTIN3 RIPK1 NTRK1 GDF5 HCRTR1 PROKR2 CCL2 EPHA3 FGF9 CSF1 ACKR3 MIF FLT4 HBEGF ROR1

Column: 12915_2022_1321_MOESM15_ESM.xlsx-Table_S8-p-value-Unnamed_4
Genes (290): ADORA2B COL5A3 AGT COL27A1 NPR1 CD48 EFNA1 LAMC1 BMP7 CD40 ADGRG5 TGFB3 GHRH COL6A5 FGFR3 JAG1 FFAR2 DLL4 ERBB4 DLK1 RXFP2 LTA GALR3 ACKR2 COL4A4 FGFR2 EPHB4 EREG KISS1 NPR3 CCL21 COL18A1 FGFR1 SPP1 PLAUR TNFRSF1A TNFRSF13C RYK COL1A2 GLRA2 CCRL2 SEMA4A AXL CCR10 IL13 LRP6 SELP COL4A5 CXCL10 KLRG2 CD80 L1CAM LAMP1 COL13A1 THBS1 FGF10 RLN3 EFNA4 OXT EPHA2 BDNF GPR37L1 GDF11 TNFSF9 CD2 VGF NOTCH4 VCAM1 GRIN2A PROS1 FLT4 TNFRSF17 NGFR TNFSF4 KDR MMP2 CCR7 PROKR2 COL28A1 BMP2 IL16 TBXA2R NGF NPPB COL6A3 CNR2 ANGPT2 CSF3 SEMA7A DSG1 CALCR SEMA5A IL6 LGR5 SEMA3E CD96 MET COL12A1 GPR19 TNFSF13 ACKR1 CXCL11 F2 TTR FBN1 WNT7B TRH EGF VEGFD SELL DSC1 NRP2 CCR1 C5 TYRO3 RSPO2 PDCD1 XCL1 WNT2B WNT3A F10 NOTCH2 COPA FCER2 NTSR1 CD70 COL11A2 CSF1 KIT CCL19 CCL11 CXCL12 DPP4 EPHA3 EPOR EPHA1 IGF1 TNF GRIN2D COL17A1 NCAM1 COL26A1 TGFB2 CSF1R GAST FGF5 WNT2 PTPRC CCL22 CCL3L1 COL3A1 GRN FGFR4 COL1A1 CSPG4 WNT3 C3 DLL1 COL6A6 CSF2 TNFRSF1B PLA2G2A PLXNC1 GHRHR CRTAM TNC COL5A1 ADORA1 CD6 PTN CMKLR2 PLBD1 NPR2 LGR4 NTF3 PDGFRA NTF4 GLP2R AVP COL10A1 VEGFA CCR4 JAM2 FGF18 TNFSF14 MLNR EPHA4 PDGFB CD40LG COL5A2 GHSR COL8A2 TEK CXCR3 RXFP4 EFNA2 TG ACE2 WNT1 FGF19 FZD6 ICAM1 NRP1 FN1 EGFR ACKR3 COL4A2 PTHLH FZD9 AGRP CADM1 CD28 EPHB2 PTGER3 MST1 NAMPT PECAM1 WNT5A CCR2 HGF HCRT ADCYAP1 NTRK1 THY1 GPR37 COL11A1 ASGR2 SCGB3A1 COL16A1 MERTK NRG1 GCG CCL16 SSTR1 CMKLR1 GRIN2B COL8A1 EPHB1 EFNA5 EPHB3 NECTIN1 CORT PTGIR CCK BMP10 EPHB6 CTLA4 ADGRL1 OMD GALR2 EFNB2 COL15A1 PTH PROKR1 F11R CADM3 CDH1 FGF2 JAM3 CD27 GIP FGF6 IL4 ADIPOQ CD44 ADORA2A ALOX5 XCR1 ROS1 LAMA3 COL14A1 VWF EPO EDA TFRC TIMP1 FGF1 CCN6 CXCL8 PDGFRB ESAM ERBB3 TNFSF11 EDN2 IFNE CCL2 PLXNB1 FZD7 ICAM3 PDGFA

Column: 12915_2022_1321_MOESM15_ESM.xlsx-Table_S8-p-value-Unnamed_5
Genes (257): FZD1 CSF3R HRH1 ACKR4 PROKR2 EFNB3 IL2 PTGER4 GRN SEMA7A CCR10 FGFR2 VSIR ADM TNFRSF9 ROR1 EFNA5 ALB CCL2 AGTR1 IL24 DSC1 NRG1 ANTXR1 EPHB2 CD274 FGFRL1 PLXND1 NTF3 LSR SORL1 WNT11 CCL14 GRIN2B CD70 GAL DPP4 BMP10 CCR7 EFNB1 SEMA3C OSTN TGFA XCL1 WNT3 RIPK1 FZD8 PTPRZ1 P2RY6 CCL19 ALCAM CD58 TNFRSF11A CADM4 NOTCH3 FAM3C TNFSF13B CCKAR CCL17 AVPR1A VIPR1 CXCL9 AIMP1 MRC1 MC5R FGFR3 GALP CD244 EPHB3 SEMA3A SMO SST NECTIN4 EPHA3 EPHA5 WNT5A ACKR3 ADCYAP1R1 ACKR1 NPR3 FZD3 NCAM1 LTBR RSPO2 EDAR ESAM DAG1 GPR152 NTRK3 ADGRV1 PDGFD DDR1 SCGB3A1 FGF8 NTF4 MST1R SEMA6D EPHB4 EPHA7 PDCD1LG2 SEMA3F GUCA2B GRIN2C IGF1R LEAP2 CCL27 FGF23 F11R TNFRSF1B GDNF CXCR4 FLT4 DLL4 XPR1 CSF1R IDE CD40LG VEGFA EFNB2 CD80 SSTR1 COPA CSF1 EFNA4 KITLG NPPC EPOR KISS1R CELSR2 PSAP FLT1 CD86 TNFRSF1A OXTR VIPR2 SEMA4D PTPRS EGF BDNF HCRTR1 ROR2 NPR1 FGF5 IL34 TNFRSF4 RLN3 GAS6 TNF CCR5 TEK ANGPT4 FGFR4 CKLF FZD5 RSPO3 NECTIN1 SCTR CXCL12 GHRHR EPHA4 PDGFC C5AR1 CELSR3 AVPR2 FZD2 PTH2R L1CAM NPR2 EPHA2 FASLG RARRES2 HGF PDGFRA PROK2 CCR1 CD34 CCR2 JAM3 RXFP1 GHSR NOTCH2 NETO2 IL13RA2 WNT1 IL16 EDNRA GCG CCL3L1 ADGRG5 PDGFRB PLXNB3 SLC7A1 TGFBR3 ERBB4 CADM1 CD44 HRH4 EPHB1 MARCO CADM3 GHRL ANGPT1 WNT2 C5AR2 NTRK1 AXL CD38 CCL26 GPI GPRC5B NOTCH4 FZD4 RYK CCR8 TRHR VEGFC CCL11 CCR4 TNFSF9 NAMPT CXCR3 MIF PTH1R ENHO PTPRK TNFRSF17 CD177 AGER ITGAL ALOX5AP NRG4 ASGR1 LGR4 WNT3A NTRK2 FGFR1 NECTIN3 NGFR TYRO3 CSF3 DSG2 AREG ICOS FZD10 KDR CCL28 ENTPD1 AVPR1B EGFR ADIPOQ NTS FGF9 CD22 SEMA4C HBEGF EPHA1 SORT1

Column: 12915_2022_1321_MOESM1_ESM.xlsx-Sheet1-Unnamed_2
Caption: and ESC clusters. The y-axis shows the normalized gene expression values. See Additional file **1**  Additional file 1: Table S1. Differential gene expression of different cell types in first clustering
Genes (246): H2AZ2 SH3BP5 CDT1 THBS1 FLNA CKS2 SLBP SOD1 S100A10 ASPM UHRF1 TNFRSF1B H1-3 CD3D HLA-DRA PCLAF FABP3 CALR MZB1 RPA3 TRAF4 TUT4 ZC3H13 SPCS1 RFC4 CD3G ENO1 TOPBP1 KPNA2 BTG1 TXNDC5 DLGAP5 CD3E LMTK2 ATOSA NUSAP1 ASF1B POU2F2 IFI6 PARP1 UNG SKAP1 BCL2A1 PRDX2 SAMHD1 SYNGR2 CD79A APOBEC3B LYAR E2F8 RANBP1 PCNA NME1 ELL2 IL10 GPR183 MANF TENT5C MCM4 MSH6 MT-ND1 HSPD1 TUBB2B THY1 NOLC1 CDK6 KDM6B NPM1 PDCD1 LYN NPY LBR CKS1B PRDM1 SDF2L1 NFKBIA RETREG1 SEC61B STMN1 CD40LG PLAC8 ATAD2 DKC1 MS4A1 CPPED1 KIF11 TCF7 PPIB EPSTI1 SH3BGRL3 COMMD4 GGA2 FBL DUT FABP5 SH2D1A CD5 SEC61G KIF20B CDCA3 PEA15 GCSAM NEIL1 AURKB CTSC CYCS NCAPG SSR2 UCP2 FKBP4 EIF4A1 IRF4 SWAP70 TYMS LGMN SGO2 SMC4 LAG3 CYBB VASP SEC11C ZFP36L2 PRDX4 DNMT1 NFKB1 SNX3 ID1 CD2 HMGB2 SP110 SAT1 TNFRSF13C KLF2 ZP3 MCM2 PDIA6 WDR43 TFF3 FBXO5 MRTO4 MCM7 HVCN1 SRGN ERP29 NME2 NPM3 GRB2 BIRC5 MCM3 CTSH MAPK4 CXCR4 SCIMP MICU1 SMC2 DUSP2 LMNB1 FYN CD79B MCM6 TUBA1B IL6ST HMGA1 PVRIG TMSB10 CD74 HMCES DDIT4 PKIA FOS FADS3 UBE2T CLEC17A CCR7 IL4I1 CACYBP SEMA7A WDR76 NOPCHAP1 BARD1 FCRL4 CD40 COTL1 LCK PAK1IP1 GOLGB1 TOP2A ARHGAP25 PRMT1 HSPE1 RILPL2 VMP1 CD83 RAN FCN1 PHACTR1 NIN CCNB1 MAF CNN2 TMPO AVP TUBB AICDA MNDA SELENOH B2M SMC6 EZH2 GUCA2A JARID2 CDC20 OSTC RGS16 REL CENPF GUCA2B JCHAIN ICOS NR4A2 MDH2 CENPE XBP1 NUCKS1 TCP1 H2AZ1 TKT HMGB1 LAT ZC3H12D CYBA GPX1 AHI1 TNFRSF17 BACH2 RAE1 TPX2 KIAA0040 CDCA7 ATP5MC1 UBE2C TK1 GADD45A ATP5MC3 H2AC20 CD52

Column: 12915_2022_1321_MOESM18_ESM.xlsx-Sheet1-Unnamed_1
Caption: of Th17 cells observed in NSPs versus PWPs (Fig. 7b left and Additional file **18**)  Additional file 18: Table S9. Differential gene expression in different cell types between the NSP and PWP groups
Genes (288): CCND1 RIN3 ENHO SCARB2 MYO1F TLR2 CADM1 CCL20 TFEC ALCAM PSAP F13A1 TUT7 RAD17 SNAPC1 PLAU FBP1 C4BPA CSRNP1 ZFP36L1 UBASH3B HLTF FABP1 MACROH2A1 B3GNT2 HPF1 ALOX5AP S100A12 TPST1 ZFAND2A MYD88 ANTXR2 CD163 RGS1 NHERF1 LAMTOR4 EREG DYNLL1 NFKB2 RBBP7 TBC1D8 AICDA SLA NPEPPS ITGB2 S100A8 GRHPR HLA-DRA CCL5 SIRT1 AKR7A2 PRPF40A LSM2 MAP3K8 CCL3L1 PHACTR1 NUPR1 HMGB2 VDAC3 ZFP36L2 IL6ST ALDH2 BTG1 IGSF8 NMI FBXO39 REEP5 RNF19B MT-CO2 ATP5MC3 ARHGDIA LGALS1 EMILIN2 COTL1 TNIP3 TSPAN14 HSPA5 DUT MT-CO3 LYZ CEBPE PPA2 MT-CYB RNF149 ANXA1 RETN LAMP3 PLVAP PSIP1 THY1 THBS1 INSIG1 FABP6 FOLR1 CTSH FCER1A PLXNC1 TLR8 GYG1 VASH1 CD74 DAPK1 EIF3J FCN1 TOP2A PLAUR PAG1 RBM23 LYN PPFIBP2 TNFAIP6 SERPINB9 RAB31 S100A10 IRF7 FBXO9 ATP6V0C ANXA11 MBP MS4A7 RAB32 MFSD1 MRPL57 STOM BATF3 FADS3 CD300C KLHL24 TM9SF2 FOXN3 CERS4 STK38L CDV3 RGS18 HIKESHI PMS2 GPR34 SSR2 BTG2 IFI30 CIART UNC119 UBC ARRB2 FTL IER3 CST3 C1QB SNX3 CD200R1 CD1E IFI6 CLDND1 FCHSD2 HBEGF GPR82 MYO1G OSM C1QC CTSD ARHGAP18 VEGFA NOP58 RUNX3 BRI3 C1QA RAB2B LMAN2 S100A6 MT1A SGK1 PCP4 H2AZ1 MX2 SELL G0S2 RRBP1 HSPA8 TMEM92 ETS1 OAS2 PRDM1 SNX6 SPON2 PHF6 SH3PXD2B CDK9 OPTN CD68 GPD1L SYNE2 ATP6V1B2 LAMP1 CENPF ACSL5 USP7 APOA4 CTNNA1 RGS2 RILPL2 CXCR4 PNP MT-ND1 SERPINB6 SELENOS YWHAQ VCAM1 CDC26 ACOD1 SNX22 FAM43A ZNF366 PBDC1 PLEKHB2 PIK3R5 ERBIN MT2A IL4I1 ALG13 LTA4H PYGL LITAF ADAMDEC1 UGCG NFKBIZ GADD45A DNASE1L3 RICTOR XCR1 RASA3 NCF2 MPP1 ZNF511 FCER1G HMGB1 FGR FFAR2 NIBAN1 GPR31 PLIN2 TP53I11 MAPK6 CASP1 SLC6A6 DCXR CTSS TNFAIP3 CTSB C5AR1 PLAC8 AREG AMPD3 IRF5 HES1 MYG1 PKIB BTAF1 CASS4 FCGRT BNIP5 XPA CYP1B1 RNF19A NCF1 BST2 PRDX2 TSPO S100A9 NAMPT SEC31A LGMN FXYD6 CD1D CYP2S1 AIF1 LRPAP1 ARHGAP25 RAP2A TLE4 MS4A2 TIPARP CSF1R CXCL10 MXD1 ZNF70 MT-ATP6 TKT SRI

Column: 12915_2022_1321_MOESM18_ESM.xlsx-Sheet1-Unnamed_12
Caption: of Th17 cells observed in NSPs versus PWPs (Fig. 7b left and Additional file **18**)  Additional file 18: Table S9. Differential gene expression in different cell types between the NSP and PWP groups
Genes (183): EIPR1 AGO3 CD37 TOX LITAF SCN9A IFNGR2 NTS PLAU CCDC90B STX11 FAM234B THOC2 TMEM260 MDH1 FRYL CRYL1 CD5 FOS STAG1 FBXO34 UBE4A TSPAN3 NOTCH2 GOLGB1 RBM39 SPRYD7 PRPS1 EPB41 IER5 SLC39A10 SOS2 RASL11A KIF3B MT1A DUS1L TMPO TRAF4 BAMBI BTF3L4 ARID3A CDK9 COXFA4L3 IFITM3 RYBP SRGN SMIM3 TAB2 IL17A CXCL2 RPL4 MT-CO2 CRLF3 GLCCI1 CITED2 RDH11 OVCA2 LAP3 PRP4K LTC4S ACTG1 LXN RNF216 EWSR1 IFNGR1 CD3G TCF7 FCER1A NCOA7 UVRAG CTSC TTC14 MTUS1 ZFP36L2 IL1R1 CRTAM REX1BD ANKRD11 VIM CPSF1 FLNA ADAM12 RAB32 MT-ND1 VARS1 CD1D ZC3H12A SLC25A17 SDF2 SLC37A1 TCF3 MT2A MBTD1 MRPL4 SRSF9 IL26 CNOT2 CORO1A PPHLN1 PAK1IP1 CHST11 MT-CYB PLP2 ENG PHF12 CHMP4B RAB11B CD3E PKIB IQGAP2 DAZAP1 DPP4 MRPL27 FABP5 RGCC ARAP2 CENPC ECM1 KIT BIRC3 DUSP2 CTSH ZFP30 JAML MSN LSM2 MBIP MTF2 STK17B TAX1BP1 TAMALIN MSMO1 NFATC1 SCARB2 SERPINB9 TNF PPP6C CYTH4 LNPK STAT5B DDRGK1 GCC2 RPN1 LAMP1 PSMB6 LGALS1 CDC42SE2 GPAA1 PARD6G LRPAP1 CLK1 PTPN4 EXOC1 RTF1 BATF3 S100A10 TNFAIP3 PLAC8 CAPG CENPE GRINA SRSF11 NME1 R3HDM1 CD300C GADD45B UBC TNFRSF6B FAM111A ORC4 TIMP1 RHOD JMY MYO1F KIDINS220 FURIN FAM162A MRPL52 YPEL3 CTSW TLE4 MRPL17 VMP1

Column: 12915_2022_1321_MOESM18_ESM.xlsx-Sheet1-Unnamed_23
Caption: of Th17 cells observed in NSPs versus PWPs (Fig. 7b left and Additional file **18**)  Additional file 18: Table S9. Differential gene expression in different cell types between the NSP and PWP groups
Genes (386): DUT RPS17 VPS29 UBE2R2 MCFD2 HERC4 MOV10 ZFP30 FLI1 COTL1 ATL3 CARD11 MPHOSPH8 PPP1CC RAP1GDS1 NCOA7 GZMA TRA2B CSDE1 MT1A CITED2 IL7R DRG1 SDF2 UBE2V1 CPD NAPA TESK1 BRIX1 ANXA11 MKNK2 ATF4 CTSW PAK2 CNOT4 GLIPR2 GOLGA4 SPG21 PHF20L1 WASL ITK BMF RNF19B EVI2B VAPB THOC5 SH2D3C SHKBP1 EMB SUPT20H TKFC HAVCR2 XCL1 MIB1 DOCK11 SURF2 DDX5 DNAJB14 BTF3L4 DERL1 HYOU1 ELMO1 BCL2L11 CD8B ARPC3 SNAPC2 LXN CD48 MRPL43 SLAMF7 ID2 USP47 FAM43A RING1 NKG7 ERMP1 DHX15 IL18R1 ING2 NR4A2 BRI3BP ITGAL LSM7 ARID1A EVL SLC39A10 IRF5 MNDA PGS1 MRPS18B RBM5 DDX24 ACOT13 HIRA CDV3 ETFA GAPDH MACO1 SRP19 PIK3CD DUSP2 PTPN22 MLLT6 RGS2 CD28 GEMIN6 RGS14 MT-ND1 FNDC3A DDOST CTDNEP1 RSAD2 TFIP11 CTLA4 UTP15 RTCA PUS7L IARS1 RALGPS2 RHOF TUBA1B PLXND1 CXCR4 YTHDF2 BTBD1 CLCN3 MAN1A2 PML UBL4A SERPINI1 MPP1 AGPS IFIT2 EIF4EBP1 NFKBIB LTB MAX CERK JAK3 CCR9 ATP5MC2 HMGN3 S100A11 SNRPD3 IER5 TTC38 SRSF10 F2R TAOK3 GTF2H3 IFNG POFUT2 USP45 PRF1 LRBA POLR1D ABR DUSP7 ANTKMT PTPN18 SPCS3 ACSF2 FNBP1 GALNT11 SNAPC1 BCL6 CD74 BATF3 PNPT1 LRP10 TIGIT STK4 HIF1A TSTD2 GFUS IFRD1 ABHD16A YPEL5 FOXN2 ITGAE GOLGA7 NAPSA EOMES MLLT10 TAF11 TSPO ID3 BHLHE40 LNPK MAP2K7 UFM1 LSM8 SEC31A SNX10 DAD1 CTSC NFKBIZ TLE4 LDLRAP1 COX5B HERC1 HEATR1 TUT7 AIP RAP2C CEBPB S100A6 ABTB3 CCL3L1 ZSWIM8 EIF3B TNFRSF1B HTRA2 MRPL21 YKT6 BROX RPAP3 PDE4B ZFP36 EMC8 S100A4 LAT2 PIM3 NADK SUN2 TBL1XR1 RASSF5 LYSMD3 PARP8 DNAI7 CSNK1G3 RPA3 IFITM3 RABEP1 TNFSF10 DHRS3 ZNF106 TTC39C TIMM10 NAXE KDSR ARID1B TMEM115 EFHD2 GZMB S100A10 MYO1F YTHDC2 TCEA1 CLTC HMGB2 MT2A POLR1H CRTC3 UBALD2 GPR18 COXFA4L3 TSC22D3 MAT2A GRIPAP1 TCF7 CHMP1A IGFBP2 HERC6 C3orf38 MTMR6 ZNF70 RBM42 LAX1 PKM G3BP1 DYNC1LI2 ATG5 PNRC1 SUCO GPCPD1 WDR81 NHERF1 ATP6AP2 RNF169 MEMO1 UBE2J2 PGRMC1 KLRK1 RNF125 YPEL3 ARRB2 VIM KDM5C CNPY2 GRK3 CST7 GADD45B CCDC6 IFI6 OTULIN MTF2 TRAF5 RAD21 PRKAR2B SNRPA1 SAMHD1 AIMP2 CCL5 CD8A PTPN7 VTI1B DHCR7 RBCK1 SAMSN1 RNF115 ERMARD ZBTB41 ICOS LAP3 PTPRJ NDUFB9 HSD17B8 MSMO1 ZBTB7A DUSP1 FCMR FABP6 ZNHIT6 NLRC5 FOS HIPK1 CD86 EFTUD2 NDUFV1 CISH TMEM263 SAFB SERPINB1 PPHLN1 RNF103 STXBP5 JARID2 VTI1A PRPF19 PIGC SNRK UVRAG SUPT4H1 BAZ1A ZDHHC20 KHDC4 STMN1 POLR2I RASA1 ATP1B1 RANBP2 ADISSP RER1 EIF2AK1 SCAF8 RPS3 STX11 BZW2 RAB5C C18orf32 ROCK1 MGST1 CD2 MBNL1 MRI1 MIMS2 FMNL1 HCST MORC3 NMI HBP1 AFTPH PPP4R3B MIA3 COA6 NAA16 SNX3 MEAF6 ST8SIA1 ATP1A1 TNFRSF9 IL10RB SPOCK2 ARHGDIA CD52

Column: 12915_2022_1321_MOESM21_ESM.xlsx-Sheet1-Additional_file_21_Table_S10_Cell_cycle_phase-specific_genes
Caption: G2/M phase (51 marker genes) and the S phase (39 marker genes) (Additional file **21**)  Additional file 21: Table S10. Cell cycle phase-specific genes
Genes (39): ATAD2 CDC6 RAD51 HELLS GMNN E2F8 CLSPN EXO1 MCM4 RFC2 CCNE2 RRM2B UHRF1 GINS2 MSH2 USP1 CDCA7 NASP CDC45 CASP8AP2 POLD3 MCM6 RPA2 PCNA RRM1 TIPIN RAD51AP1 BRIP1 FEN1 WDR76 UNG CHAF1B MCM2 BLM CENPU SLBP DTL POLA1 TYMS

Column: 12915_2022_1321_MOESM21_ESM.xlsx-Sheet1-Unnamed_1
Caption: G2/M phase (51 marker genes) and the S phase (39 marker genes) (Additional file **21**)  Additional file 21: Table S10. Cell cycle phase-specific genes
Genes (45): CENPF CKAP2 BUB1 CKS1B HJURP BIRC5 UBE2C GTSE1 GAS2L3 TPX2 RANGAP1 HMMR CENPA KIF20B HMGB2 AURKB CCNB2 KIF2C TOP2A CKAP2L CDC25C PSRC1 NCAPD2 CENPE G2E3 NDC80 TMPO CKS2 NUSAP1 SMC4 CDC20 TTK KIF11 ECT2 CBX5 CDCA8 CDCA3 LBR CKAP5 NUF2 CDCA2 DLGAP5 CTCF NEK2 ANLN

Column: 12915_2022_1321_MOESM3_ESM.xlsx-Sheet1-Unnamed_2
Caption: with specific expression of LYZ in the ileum (Fig. 2b, c and Additional file **3**)  Additional file 3: Table S2. Differential gene expression of epithelial secretory cells (ESC) subtypes in sub-clustering
Genes (208): HOXB8 APOA1 SLC38A11 RHOV AOC1 GPX3 NEUROD1 CEACAM20 PIGR F3 HES4 SOX4 GUCA2B DDC TNFRSF9 IFITM3 SLC2A6 C1orf21 AGR2 XPNPEP2 ITPRID2 GPX1 MEIS1 SPP1 CD9 ALDH1A1 STOM ALDOB SELENOP FCN2 LYZ LGALS4 BTG2 ID2 MUC2 GUCA2A ZNF70 GRIA3 ADM MISP3 FAM3D NAALADL1 CCL20 OTULINL NR4A1 CCK SCGN C2CD2 APOB GM2A FABP4 ENTPD5 RETNLB PCSK1N PAPPA2 SSTR5 SST CD74 AIF1 CPM DGAT1 MGST3 TSPAN1 HEPACAM2 TFF3 ARF4 ID1 SLC5A12 BCAS1 FOXA3 SFRP5 MGST1 FABP1 CDHR5 PLBD1 MDK HSD11B2 XBP1 AKAP9 CFD ENPEP APOA4 SLC5A8 CXCL8 PHLDA2 TMIGD1 S100G DIRAS3 KRT14 LMX1A REG4 OTOP3 CYBA FOS HLA-DRA SGSM3 TFF2 TCN1 APP PLCE1 RGS2 GRIA2 GAST MPP1 GPX2 MLPH ISL1 BEST4 FABP3 INSL5 CFTR CA7 SDC4 PTPRC SPINK4 DEGS2 KRT7 C6orf52 SLC5A1 S100A6 PLCXD3 PDZK1 DPEP1 GIP SLC12A2 GMDS OTOP2 CLCA1 HHLA2 SNAP25 ATF3 IFI6 OLFM4 NKX2-2 ID3 SCG2 FABP2 PRKACB SLC30A10 SPDEF PARP15 ADAMDEC1 NR4A2 TM4SF4 CPE MSMB KRT18 MT1A PENK RGS4 ASIC3 CHGA CAMK2N1 SDC3 TENT5A ADCY5 SCIN FABP6 GP2 KHK PROX1 MYCBP2 S100A14 CLCN1 MEP1B NOTCH2 NTS CA4 AREG DSTN RAMP1 ETNK1 SELENOM ANPEP PNLIPRP2 TM4SF5 NEURL1 CHGB VIPR1 FKBP11 ANXA5 TXNDC5 ADGRD1 IGFBPL1 BAMBI NAXE AP3B2 ACE2 C3 TNNI2 SI CD63 PCSK1 PYY CLDN4 CREB3L1 ETV1 FOXA1 C12orf75 APOC3 PAX6 PGLYRP2 ASS1 RBP2 GCG SPINK1 UNC13D EMB
